Gene lists read by software from the paper's tables and supplementary files (Rummagene). Names were converted to human gene symbols, whatever the organism studied; row order is not kept.

Genes (7): EIF2S1, HSPA5, LTN1, NEMF, PELO, SIGMAR1, TMEM97
Column: Data_Sheet_8.CSV--target

Genes (11): ASCC1, ASCC2, ASCC3, EIF2S1, HSPA5, LTN1, NEMF, PELO, SIGMAR1, TCF25, TMEM97
Column: Data_Sheet_9.CSV--gene1

Genes (11): ASCC1, ASCC2, ASCC3, HSPA5, LTN1, NEMF, PELO, SIGMAR1, TCF25, TMEM97, TRIP4
Column: Data_Sheet_9.CSV--gene2

Genes (6): EIF2S1, HSPA5, LTN1, NEMF, PELO, TMEM97
Column: Data_Sheet_10.CSV--gene1

Genes (6): HSPA5, LTN1, NEMF, PELO, SIGMAR1, TMEM97
Column: Data_Sheet_10.CSV--gene2

Paper: PMC13500769
